Paper: PMC11004400 (part 1 of 2)
Gene lists read by software from the paper's tables and supplementary files (Rummagene). Names were converted to human gene symbols, whatever the organism studied; row order is not kept.

Column: mmc6.xlsx-CMS1_DEG-Unnamed_0
Genes (293): ACKR4, ACOD1, ACOXL, ACTBL2, ADA, ADGRV1, AIF1L, AIM2, AKAP14, AMDHD1, AMH, ANPEP, ANXA10, ANXA8, APOBEC3B, APOBEC3G, APOBEC3H, APOC1, ARL9, ARSH, B3GNT4, BARX2, BCO1, BEGAIN, BIRC3, BLVRA, BST2, BTN1A1, C1QL4, C2CD4A, C6orf52, CA9, CALB2, CALHM6, CAMK2N2, CAPN14, CATSPER3, CATSPERZ, CCK, CCL18, CCL25, CCL4, CCL5, CCL8, CCNB3, CD164L2, CD1B, CD70, CD8A, CDH16, CDKN2A, CEACAM20, CEBPE, CENPS-CORT, CFAP57, CFAP61, CFAP96, CHAC2, CHRNA7, CHURC1-FNTB, CIMIP2B, CITED1, CLCN1, CLDN18, CLEC4C, CLEC4D, CLEC6A, CLGN, CLNK, CMPK2, CNDP1, CPA2, CPS1, CREG2, CRTAM, CTSE, CTSW, CXCL10, CXCL11, CXCL13, CXCL9, CXCR6, CYP2C18, DGCR6, DHDH, DHRS2, DNAAF3, DNAAF4, DNAH10, DNAJC5B, DPF1, DPP4, DRGX, ECEL1, EIF5AL1, ELOVL3, EMX1, EOMES, FAM131C, FAM86B1, FAM86B2, FASLG, FBXW10, FCGR1A, FCGR3A, FCN2, FCRL6, FMO1, FOXA1, FOXD1, FOXD4, FRMD5, GBP4, GBP5, GBP6, GCNT3, GJB5, GLTPD2, GNLY, GRAMD1B, GZMA, GZMB, GZMH, GZMK, H2AC25, H2BC26, H3C13, H3C15, H4C1, HAGHL, HES7, HLA-DRB1, HMSD, HOXC6, HRK, HSD17B2, HSPA4L, IDO1, IFI44, IFI44L, IFIT1, IFIT3, IFNG, IGF2BP3, IGFL2, IL10, IL1RN, IL21, ISG15, JAKMIP1, JSRP1, KCNN2, KIAA1549L, KIR2DL4, KISS1R, KLF1, KLK10, KLK11, KLRC1, KLRC2, KLRC3, KLRC4-KLRK1, KLRK1, KRT16, KRT17, KRT6A, KRT7, KRT86, LAG3, LAIR2, LHB, LRRC73, LSMEM2, LTA, LYG1, M1AP, MAP6D1, MCIDAS, MESP1, MIOX, MMP12, MSH4, MT1E, MUC6, MX1, MYRFL, NCR1, NDUFC2-KCTD14, NKG7, NMUR2, NOS2, NPSR1, NUP210L, NXPH4, OAS2, OASL, OR2I1, OSR1, OSR2, PAX9, PCOLCE2, PDCD1, PIERCE1, PKD2L1, PLA2G3, PLAAT2, PLAAT4, PLLP, PNPLA3, POLR3G, PRDM8, PRF1, PRODH, PSAPL1, PSAT1, PTGDR, RAB27B, RAET1E, RAET1L, RAMP1, RARRES1, RDM1, RHBG, RPL17-C18orf32, RPL22L1, RRAD, RSAD2, S100A2, S100A5, SAMD3, SEMG1, SERPINB2, SERPINB7, SH2D1A, SH2D1B, SLC25A21, SLC25A48, SLC28A3, SLC2A5, SLC35F3, SMCO2, SMIM43, SPEF1, SPRR3, SPTBN4, SUCNR1, SULT1C3, SYCE2, SYT8, TAFA1, TEDDM1, TEX19, TFAP2A, TIGIT, TLE6, TM4SF4, TMEM74, TNFRSF6B, TNFSF13B, TNFSF9, TNNI2, TNNI3, TNNT1, TRAT1, TREM2, TRIM7, TRIM72, TRNP1, TRPV6, TTC24, TTC9B, TTLL13, UBD, UBE2L6, UGT3A2, ULBP2, ULBP3, USP18, USP44, UTS2, UTS2B, VRTN, VSTM5, WARS1, WNT7B, XCL2, XKR9, ZBED2, ZIC2, ZIC5, ZNF114, ZNF683, ZNF80

Column: mmc6.xlsx-CMS2_DEG-Unnamed_0
Genes (315): ABAT, ABCC2, ACE2, ACSBG2, ACSL6, ADGB, ADH4, ADH6, AFP, AGXT, AKAP4, AKNAD1, AMACR, AMBP, ANKK1, AOAH, AQP12A, AQP12B, AQP8, ARID3A, ARL11, ASCL2, ATAD3C, ATOH7, ATP6V1C2, AXIN2, BEX2, BHLHA9, BHLHE40, BIRC7, BMP5, BRINP1, BRSK2, C1orf105, C3orf85, CA5A, CAB39L, CACNA1D, CALCA, CALML3, CAMKV, CAPN13, CBLN1, CCDC175, CDHR1, CDX2, CEL, CELF3, CHN2, CHP2, CIMAP3, CKMT2, CNTD1, COL2A1, COL4A6, CPLX2, CPN1, CPNE6, CRB2, CRIPTO, CSTL1, CTNNA2, CTTNBP2, CYP24A1, CYP26A1, CYP2B6, CYP4B1, CYP4F2, CYP4F8, DDC, DDN, DEFB1, DIO3, DLX3, DPEP1, DPP10, DRD2, DSG1, DUSP15, EDA, ELAVL2, ENHO, EPDR1, EREG, ERP27, ESRRG, EYA1, F10, F11, F2, F7, FABP1, FABP6, FADS6, FAM184B, FAM3B, FGA, FGB, FGG, FITM2, FREM2, FRMD1, FZD10, GABRA2, GAS2, GBX2, GDF10, GDPD5, GGH, GJC3, GLRA2, GLYATL1, GNG4, GP5, GPC5, GPR143, GPR15LG, GPR179, GRAMD2A, GRK1, GRM8, H2AP, HAVCR1, HIF3A, HOGA1, HOXA2, HSFX1, HSPB3, HSPB9, HTR4, HUNK, ID1, IGFBP1, IGSF22, IGSF23, IHH, IL17A, IL17F, IL22, ISM2, ISX, IZUMO2, KCTD16, KCTD4, KIF25, KNG1, KRT23, KRT40, KRTAP10-6, LARGE2, LCN15, LGALS14, LPO, LRRC10B, LRRC2, LRRC36, LRRC37A3, LRRIQ3, LY6G6D, MAB21L4, MAP7D2, MCMDC2, MEP1A, MMP24, MOGAT3, MPIG6B, MPV17L, MS4A10, MSI1, MYADML2, MYBPHL, MYO1H, MYOM3, MYRIP, MYT1, NALF2, NKD1, NKD2, NODAL, NOTUM, NOX1, NPFFR1, NRXN2, OCA2, OGDHL, OR56A1, ORM2, OXGR1, PAH, PCDH20, PCDHA13, PCP4, PCP4L1, PCSK1N, PDE6A, PGC, PHACTR3, PHYHIPL, PIPOX, PITX2, PIWIL2, PKLR, PLA2G12B, PLA2G4E, PLAGL2, PLCB4, PNLIPRP2, PNMA5, PNPLA1, POU5F1B, PPP1R14C, PRAP1, PRDM13, PROC, PRR15, PRSS51, QPRT, RAB6D, RASL10B, RBBP8NL, RBP2, REEP1, RGN, RIIAD1, RIPPLY3, RLN1, RLN2, RNF182, RPS6KA6, RUBCNL, SACK1C, SCN5A, SEC14L4, SERP2, SERPINA10, SERPINA7, SERPIND1, SERPINF2, SGK2, SHISA9, SLC13A3, SLC15A1, SLC19A3, SLC1A7, SLC22A11, SLC23A1, SLC26A2, SLC26A3, SLC30A2, SLC35D3, SLC38A3, SLC38A4, SLC39A2, SLC39A5, SLC45A2, SLC51A, SLC51B, SLC6A4, SLC7A4, SLC8A2, SLC9A3, SMTNL2, SOWAHA, SP6, SPACA3, SPATA25, SPDYC, SPINK1, SPMIP5, SPZ1, SRCIN1, ST6GAL2, STMND1, STOX1, SULT2A1, SULT4A1, SVOPL, SYN3, SYNE4, SYT2, SYT7, TAC1, TBX20, TCF24, TEKT5, TF, TH, TMEM132D, TMEM236, TMEM252, TMEM63C, TMEM72, TMEM82, TNMD, TNNC2, TRHDE, TRIM54, TSPAN6, TSPEAR, TSPO2, TTPA, UGT2A3, UGT2B10, UMODL1, VAV3, VSTM2B, WFDC10A, WIF1, WNT11, XKRX, XPNPEP2, ZNF541, ZNF681, ZP2, ZSWIM3

Column: mmc6.xlsx-CMS3_DEG-Unnamed_0
Genes (488): ABCA12, ABCB11, ABCG8, ACP3, ACSM1, ADGB, ADGRF1, ADGRL3, ADGRV1, ADH1C, ADH6, ADTRP, AGBL1, AGBL4, AGR3, AHCYL2, AKAP19, AKAP5, AKR1B10, ALDH1A2, ALDH1L1, ALDH3A1, ALKAL2, AMPD1, ANG, ANKFN1, ANKRD20A1, ANKRD30B, ANO5, ANO7, AOC1, APOBR, AQP3, ARL14, ART3, ASPG, ASRGL1, ATOH1, ATP13A4, ATP2A3, AXDND1, B3GALT1, B3GALT5, B3GNT6, B3GNT7, B4GALNT2, BARX2, BCAS1, BEST2, BEST4, BMP5, BMX, BTNL3, BTNL8, C11orf86, C16orf89, C2orf72, C4BPA, C5orf52, C9, CA1, CA12, CA14, CA2, CA7, CA8, CACNA2D2, CAPN6, CAPN9, CASP5, CATSPERB, CBFA2T3, CCDC190, CCDC60, CCL28, CD160, CD177, CD207, CDHR5, CEACAM7, CES3, CFAP73, CFC1, CHAD, CHAT, CHGA, CHGB, CHP2, CHRM1, CHST5, CHST9, CKB, CLCA1, CLCA2, CLCA4, CLDN8, CLEC4F, CLVS1, CNGA1, CNTN3, COL19A1, COL2A1, COL4A4, COL4A6, COL9A2, CPA6, CPB1, CR2, CRACR2A, CREB3L1, CRYM, CSMD3, CTNND2, CTSE, CWH43, CXCL17, CYP2C9, CYP3A5, DAO, DHRS7C, DHRS9, DISP2, DLEC1, DMBT1, DNAJC12, DNASE1L3, DPF3, DSCAML1, DUOX2, DUOXA2, EDN3, EFNA5, ELAPOR1, ENKUR, ENPP3, ENPP6, ENTPD3, ENTPD5, ENTPD8, ENTREP1, ENTREP2, EPHA4, ERN2, ESR2, ESRRG, EYA2, EYS, FABP1, FABP2, FAM135B, FAM151A, FAM177B, FAM216B, FAM221B, FAM3D, FCGBP, FCRL4, FER1L6, FETUB, FEV, FFAR4, FGFR2, FMO5, FOXA1, FOXN1, FREM2, FRMD3, FSIP2, GABRB2, GABRP, GAL3ST2, GALNT8, GALNTL6, GBA3, GCG, GDPD2, GFRA3, GJA9, GLP2R, GLRA2, GNA14, GP2, GP9, GPR15, GPR15LG, GPR55, GPRC5D, GPT, GRIA4, GRIK3, GSTA1, GUCA2A, GUCA2B, HAPLN1, HEPACAM2, HES5, HGD, HHLA2, HMGCLL1, HOXB13, HRCT1, HSD11B2, HSD3B2, HSPA2, HTR3E, HTR4, HYAL4, IGFALS, IGSF5, IL17REL, IL19, IL2, INSL5, INSM1, IQCM, ISX, ITLN1, ITLN2, ITM2C, ITPRID1, JCHAIN, KBTBD12, KCNJ16, KCNK10, KCNMB2, KCNV1, KCTD4, KIF19, KLB, KLF4, KLHDC7A, KLHL14, KLHL32, KLK1, KLK11, KLK12, KLK15, KLK3, KRT1, KRT20, KRTAP13-2, KSR2, KY, L1TD1, LDHD, LEFTY1, LGALS9B, LGALS9C, LHFPL3, LHX4, LIN28B, LINGO4, LRRC19, LRRC26, LRRC31, LRRC66, LYPD8, MB, MEP1A, MLIP, MLPH, MMP28, MOGAT2, MRAP2, MS4A12, MS4A8, MTNR1A, MUC1, MUC12, MUC2, MUC4, MUC5AC, MUC5B, MYBPC1, MYPN, MYRIP, NAT2, NBPF4, NDST4, NELL1, NEU4, NEURL1, NEUROD1, NKX2-2, NLRP7, NOL4, NPIPB15, NPY1R, NPY2R, NPY4R, NPY4R2, NR3C2, NRAP, NRG4, NTRK2, NUGGC, NUPR2, NWD1, NXF3, NXPE1, NXPE2, NXPE4, OLFM4, OPN4, OR4E1, OTOP2, OXGR1, P2RY4, PADI2, PAPPA2, PARM1, PCDH20, PCDHA4, PCSK1, PDE6A, PDE9A, PGCKA1, PHGR1, PI3, PIGR, PIGZ, PIK3C2G, PKD1L3, PLA2G10, PLA2G2A, PLA2G4D, PLAC8, PLPPR1, POTEI, POTEJ, POU2AF1, PPARGC1A, PPP1R9A, PPY, PRAC2, PRIMA1, PRKAA2, PRKACB, PROM1, PROM2, PROZ, PRUNE2, PTGDR2, PYY, RAB26, RAB27B, RAP1GAP, RASAL1, RASD1, RASD2, RBFOX1, REG4, REP15, RETNLB, RFX6, RGS13, RGS7, RHBDL2, RHBDL3, RIMS1, RORC, RPE65, RPL10L, RPS6KA6, SACK1E, SAXO2, SBSPON, SCARA5, SCEL, SCGB2A1, SCGN, SCIN, SCNN1A, SCNN1B, SCNN1G, SDK2, SDR16C5, SELENBP1, SELENOP, SGSM1, SH2D6, SH2D7, SI, SIDT1, SLC13A2, SLC15A2, SLC16A9, SLC17A4, SLC17A8, SLC18A1, SLC26A5, SLC26A8, SLC28A2, SLC30A8, SLC4A4, SLC5A12, SLC5A8, SLC60A1, SLC6A14, SLC6A19, SLC6A7, SLC9A2, SLC9A4, SLITRK5, SLITRK6, SMAD9, SMIM31, SMPD3, SNTN, SOSTDC1, SOX2, SPDEF, SPIB, SPINK2, SPINK4, SPINK5, SPTSSB, SST, SSTR1, ST3GAL4, ST6GALNAC1, ST6GALNAC6, STX19, STXBP5L, STYK1, SULT1A2, SULT1B1, SV2C, SYNGR4, SYT10, SYT2, SYTL5, TAS2R38, TBX10, TC2N, TCN1, TEKTIP1, TENT5C, TFCP2L1, TFF1, TFF3, TINCR, TMEM210, TMEM215, TMEM236, TMEM253, TMEM61, TMEM72, TMIGD1, TNFRSF11A, TNFRSF13B, TNFRSF17, TOX, TPH1, TPO, TPSG1, TRIM40, TRIM58, TSHR, TTC6, TTLL6, UCN3, UGT1A10, UGT1A4, UGT1A5, UGT1A7, UGT1A8, UGT1A9, UGT2A3, UGT2B7, UNC13C, UNC5D, UPK3A, USH2A, VIPR1, VIT, VSIG1, VSIG2, VSTM2A, VSTM5, VWA3B, VWA5B2, WFDC2, ZBTB7C, ZG16, ZG16B, ZNF536, ZNF648

Column: mmc6.xlsx-CMS4_DEG-Unnamed_0
Genes (1139): A4GALT, ABCB5, ABCC9, ABCG4, ACAN, ACKR1, ACKR5, ACTA2, ACTC1, ACTG2, ACTN2, ADAM12, ADAM33, ADAM8, ADAMTS10, ADAMTS12, ADAMTS14, ADAMTS16, ADAMTS2, ADAMTS4, ADAMTS5, ADAMTS7, ADAMTSL4, ADCY2, ADCYAP1R1, ADD2, ADGRA2, ADGRB1, ADGRB3, ADGRD1, ADGRF5, ADGRL2, ADGRL4, ADIPOQ, ADRA1D, AEBP1, AGTR1, AHNAK2, AK5, AKAP12, AKT3, ALDH1L2, ALPK2, ALPK3, AMOTL1, AMPH, AMZ1, ANGPTL1, ANGPTL2, ANKRD6, ANO3, ANOS1, ANTXR1, AOC3, AOX1, APCDD1L, APLNR, APLP1, APOD, APOE, AQP9, AR, ARHGAP23, ARHGEF15, ARHGEF17, ARHGEF25, ARK2C, ARL10, ARL4C, ARMCX2, ARSI, ASPN, ASTN1, ATP10A, ATP1A2, ATP1B2, ATP2B2, ATP2B3, ATP8B2, AVPR1A, AXL, B4GALNT1, BAALC, BASP1, BCAT1, BCHE, BCL6B, BEAN1, BEND6, BEX1, BGN, BHMT2, BICC1, BLID, BMP8A, BMPR1B, BNC1, BNC2, BOC, BPI, BTBD19, C11orf87, C11orf96, C14orf132, C1QTNF3, C1QTNF4, C1QTNF5, C1R, C1S, C22orf15, C3, C3orf80, C5AR1, C5orf46, C6orf15, C7, C8orf48, CACNA1C, CACNA1E, CACNA1G, CACNA1H, CACNA2D1, CACNG4, CADM3, CALB2, CALCRL, CALD1, CALHM5, CAMK1G, CAMK2A, CARTPT, CASQ2, CATSPER1, CAVIN1, CAVIN3, CCBE1, CCDC184, CCDC8, CCDC80, CCIN, CCL18, CCL2, CCL21, CCL3L3, CCL7, CCN1, CCN2, CCN4, CCN5, CCNA1, CD109, CD163, CD248, CD300E, CD34, CD93, CDH11, CDH13, CDH19, CDH2, CDH5, CDK14, CDO1, CERCAM, CHI3L1, CHN1, CHRD, CHRDL1, CHRDL2, CHRM2, CHRNA3, CHST1, CHST3, CHSY3, CILP, CILP2, CLDN11, CLDN5, CLEC11A, CLEC2L, CLEC5A, CLIP3, CLMP, CMKLR2, CMTM3, CMYA5, CNGA3, CNIH3, CNN1, CNTN1, CNTNAP1, COL10A1, COL11A1, COL12A1, COL14A1, COL15A1, COL16A1, COL18A1, COL1A1, COL1A2, COL22A1, COL24A1, COL3A1, COL4A1, COL4A2, COL5A1, COL5A2, COL5A3, COL6A1, COL6A2, COL6A3, COL6A6, COL7A1, COL8A1, COL8A2, COLEC12, COMP, COPZ2, CORIN, CORO2B, CORO6, COX7A1, CPEB1, CPT1C, CPXM1, CPXM2, CPZ, CRABP2, CRISPLD1, CRISPLD2, CRLF1, CRTAC1, CRYAB, CSDC2, CSF3, CSF3R, CSMD2, CSPG4, CST1, CST2, CST6, CTF1, CTHRC1, CTNNA3, CTSK, CXCL12, CXCL5, CXCL8, CYBRD1, CYP19A1, CYP1B1, CYP27C1, CYP46A1, CYP7B1, CYS1, CYTL1, DACT1, DACT3, DAZL, DCHS1, DCLK1, DCN, DCSTAMP, DDIT4L, DDR2, DEFA1, DEPP1, DES, DGKI, DIP2C, DIPK1C, DIPK2B, DKK2, DKK3, DLC1, DLX5, DMRT3, DNAAF9, DNAJB5, DNM1, DOK5, DOK6, DPP6, DPT, DPYSL3, DPYSL4, DRAXIN, DRC11, DSE, DSEL, DYSF, DZIP1, DZIP1L, EBF1, EBF2, EBF3, EBF4, ECM1, ECM2, ECRG4, EDNRA, EFEMP1, EFEMP2, EFNB3, EFS, EGR2, EHD2, ELMOD1, ELN, ELOVL2, EMILIN1, EMX2, ENDOU, ENG, ENOX1, EPHA3, EPHA5, EPHA6, EPYC, ERG, ERMN, EVC, EVC2, EXTL1, EYA4, FABP4, FAM110B, FAM180A, FAM20A, FAM20C, FAM43B, FAP, FBLN1, FBLN2, FBN1, FBXL7, FBXO17, FCAR, FCGR2A, FCGR2C, FCGR3A, FCN1, FERMT2, FEZ1, FGD5, FGF1, FGF10, FGF14, FGF5, FGF7, FGFR1, FHL3, FIBIN, FIGN, FIGNL2, FILIP1, FILIP1L, FLNA, FLNC, FLRT2, FLT4, FMN2, FMNL3, FMO1, FMO2, FMOD, FN1, FNDC1, FNDC4, FOLR1, FOLR3, FOXC2, FOXS1, FPR1, FPR2, FRMD6, FRMPD4, FRRS1L, FSCN1, FST, FSTL1, FSTL3, FSTL5, FXYD1, FXYD6, FZD4, G0S2, GALNT13, GALNT15, GAP43, GAS1, GAS7, GASK1A, GASK1B, GCKR, GDF5, GDF6, GFAP, GFPT2, GGN, GGT5, GIPC3, GJC1, GLI1, GLI2, GLI3, GLIS1, GLIS2, GLIS3, GLRB, GLT8D2, GNAO1, GP1BB, GP5, GPC6, GPIHBP1, GPM6A, GPNMB, GPR173, GPR176, GPR4, GPR68, GPR78, GPR84, GPX8, GREB1L, GREM1, GRIA1, GRIA2, GRIA3, GRID1, GRIK5, GRM1, GRM2, GRM5, GRP, GSC, GSDME, GSTT2, GTF2A1L, GUCA1A, GUCY1A1, GUCY1A2, GUCY1B1, GXYLT2, HAND1, HAND2, HAS1, HAS2, HCAR2, HCAR3, HCN2, HECW1, HECW2, HEG1, HEYL, HHIPL1, HIC1, HIGD1B, HLX, HMCN1, HOPX, HOXC4, HOXC6, HOXC9, HP, HS3ST2, HS3ST3A1, HSD11B1, HSPA12B, HSPA1A, HSPB2, HSPB6, HSPB7, HSPB8, HSPG2, HTR2A, HTR2B, HTRA1, HTRA3, HYDIN, IBSP, IGDCC4, IGF2, IGFBP5, IGFBP6, IGFBP7, IGFL2, IGFL3, IGFN1, IGLON5, IGSF21, IHO1, IL11, IL1B, IL1R1, IL24, IL6, INA, INHBA, INHBB, INSYN1, INSYN2A, INSYN2B, IQSEC3, IRAG1, ISLR, ISLR2, ISM1, ITGA11, ITGA5, ITGA7, ITGAD, ITGAM, ITGAX, ITGBL1, ITIH3, ITPRIP, JAKMIP2, JAM3, JCAD, JPH2, JPH3, KANK2, KANK4, KCNA1, KCNAB1, KCNB2, KCND2, KCNE1, KCNE4, KCNG2, KCNIP1, KCNJ12, KCNJ15, KCNJ5, KCNJ8, KCNK2, KCNMB1, KCNQ2, KCNQ3, KERA, KIAA0408, KIAA1210, KIAA1549L, KIAA1614, KIF17, KIF1A, KIF26B, KIFC3, KIRREL1, KLF17, KLHDC8A, KLHL38, KLHL4, KRT79, L1CAM, LAMA2, LAMA4, LAMB2, LAYN, LCTL, LDB3, LDOC1, LEF1, LEP, LGALS1, LGI2, LHFPL6, LILRA6, LIMS2, LIPN, LIX1, LMCD1, LMO3, LMOD1, LONRF2, LOX, LOXHD1, LOXL1, LOXL2, LPAR4, LRFN5, LRRC15, LRRC32, LRRC38, LRRC4C, LRRC55, LRRTM1, LRRTM4, LSAMP, LTBP1, LTBP2, LTBP3, LUM, LURAP1, LY6H, LYVE1, LZTS1, MAB21L2, MAFB, MAGED4, MAGED4B, MAGEL2, MAP1A, MAP1B, MAP2, MAP6, MARCO, MAS1, MATN3, MCAM, MCC, MCEMP1, MCHR1, MDGA1, MEDAG, MEGF10, MEGF6, MEIS1, MEIS2, MEIS3, MEOX2, METTL24, MEX3B, MFAP2, MFAP4, MFAP5, MFGE8, MGAT5B, MGP, MICU3, MITF, MMP1, MMP11, MMP13, MMP14, MMP16, MMP17, MMP19, MMP2, MMP23B, MMP8, MMP9, MMRN2, MN1, MOV10L1, MOXD1, MPDZ, MPP4, MPPED2, MRAS, MRC2, MRGPRF, MRO, MROH9, MSC, MSN, MSR1, MSRB3, MTCL3, MUSTN1, MXRA5, MXRA7, MXRA8, MYADM, MYBPH, MYH10, MYH11, MYL3, MYL9, MYLK, MYOC, MYOZ3, NACAD, NALCN, NALF1, NAP1L3, NAV1, NAV3, NCAM2, NDP, NECAB2, NEFM, NFATC4, NFIC, NGF, NGFR, NHSL2, NID1, NID2, NKAIN4, NKX3-2, NLGN2, NLRP12, NMNAT2, NNAT, NNMT, NOG, NOS1, NOTCH3, NOTCH4, NOVA2, NOX4, NPAS4, NPR1, NPR3, NPTX1, NPTX2, NPTXR, NREP, NRG3, NRIP2, NRK, NRP1, NRP2, NRXN3, NSG2, NTM, NTNG2, NTRK3, NUAK1, NUDT10, NUDT11, NXN, NXNL2, NXPH3, OGN, OLFM2, OLFML1, OLFML2A, OLFML2B, OLR1, OMD, OR2A1, OR7C1, OSCAR, OSM, OSMR, P3H3, P4HA3, PABPC4L, PABPC5, PAEP, PALM, PALM2AKAP2, PALMD, PANX2, PAPPA, PCDH10, PCDH12, PCDH17, PCDH7, PCDH9, PCDHA3, PCDHA6, PCDHB12, PCDHB16, PCDHB3, PCDHB4, PCDHB5, PCDHB6, PCDHB7, PCDHGA12, PCDHGA2, PCDHGA3, PCDHGA4, PCDHGB7, PCDHGC3, PCOLCE, PCOLCE2, PCYT1B, PDE10A, PDE1A, PDE1B, PDGFB, PDGFC, PDGFRB, PDGFRL, PDLIM3, PDLIM4, PDLIM7, PDPN, PDZD4, PDZRN4, PEG3, PENK, PERM1, PGF, PGR, PHF24, PHLDA3, PHLDB2, PHYHIP, PI15, PIANP, PIEZO2, PKD2, PLA2G5, PLAC9, PLCD4, PLEKHG4B, PLIN4, PLN, PLPP4, PLPP7, PLPPR2, PLPPR4, PLXDC1, PLXDC2, PLXNA4, PLXNB3, PLXND1, PNMA6A, PNMA8A, PNMA8B, PODN, PODNL1, POPDC1, POPDC2, POPDC3, POSTN, PPBP, PPEF1, PPFIA2, PPP1R18, PPP1R3C, PRAF2, PRDM6, PRELP, PRG4, PRICKLE1, PRICKLE2, PRKD1, PRND, PROK2, PRPH2, PRR16, PRRG3, PRRT2, PRRX1, PRRX2, PRTG, PSD, PTCHD4, PTGER3, PTGIR, PTGIS, PTGS2, PTH1R, PTHLH, PTPN14, PTPRM, PTPRN, PTPRS, PTPRU, PTPRZ1, PURG, PXDN, PYGO1, PZP, RAB31, RAB34, RAB3IL1, RAB6B, RAI14, RAMP1, RANBP3L, RARRES2, RASL10B, RASSF8, RBPMS2, RCN3, RELN, REM1, RERG, RERGL, RETN, RFLNB, RFTN1, RFX8, RGMA, RGS16, RGS17, RGS22, RGS4, RHOJ, RIMS2, RNF150, RNF175, RNF180, ROBO4, ROR2, RORB, RSPO3, RTL3, RTL5, RTL8B, RUNX1, RUNX1T1, RUNX2, RXFP3, RYR2, RYR3, S100A12, S1PR3, SALL4, SAP25, SBSN, SCARA3, SCARF2, SCG2, SCN11A, SCN2B, SCN3B, SCRG1, SCUBE3, SDC2, SDK1, SEC14L4, SELE, SELENOM, SEPTIN5, SERPINB2, SERPINE1, SERPINF1, SERPING1, SERPINH1, SFRP1, SFRP2, SFRP4, SGCD, SGIP1, SH3PXD2B, SHANK1, SHANK3, SHISA2, SHISA3, SHISA4, SHISAL1, SIRPB2, SLAMF9, SLC11A1, SLC13A5, SLC16A2, SLC17A7, SLC1A3, SLC22A17, SLC22A31, SLC24A2, SLC24A3, SLC2A3, SLC35G2, SLC46A2, SLC4A3, SLC5A7, SLC6A1, SLC6A17, SLC7A2, SLIT2, SLIT3, SLITRK2, SLITRK4, SLN, SMARCA1, SMCO3, SMOC2, SNAI2, SNAP25, SNED1, SNX31, SORCS2, SOX10, SOX11, SOX17, SOX18, SOX7, SPAG17, SPARC, SPARCL1, SPATA31H1, SPEG, SPHK1, SPINK6, SPOCD1, SPOCK1, SPON2, SPP1, SPRED3, SPSB4, SRPX, SSC5D, ST6GALNAC5, STAC, STAC2, STC1, STEAP4, STK32B, STON1, STON1-GTF2A1L, STRA6, STXBP5L, SULF1, SUSD2, SUSD5, SV2A, SV2B, SVEP1, SYDE1, SYN1, SYNC, SYNDIG1, SYNE1, SYNM, SYNPO2, SYPL2, SYT11, SYT14, SYT16, SYT3, SYT4, SYT9, TAFA5, TAGLN, TAGLN3, TANC2, TBX1, TBX18, TCEAL2, TCF15, TCF4, TDO2, TENM2, TENM3, TENM4, TGFB1, TGFB1I1, TGFB3, THBD, THBS1, THBS2, THBS4, THPO, THSD7A, THSD7B, THY1, TIE1, TIMP1, TIMP2, TIMP3, TM4SF19, TMEFF1, TMEM119, TMEM130, TMEM200B, TMEM45A, TMEM47, TMEM52B, TMEM59L, TNC, TNFAIP6, TNFSF4, TNN, TNNT3, TNS1, TNXB, TPBGL, TPM2, TPST1, TREM1, TREM2, TRIM46, TRIM9, TRO, TRPC1, TRPS1, TSHZ2, TSHZ3, TSPAN18, TSPAN2, TSPYL5, TTYH1, TUB, TUBA1A, TUBB6, TWIST1, TWIST2, UBE2QL1, UCHL1, UCN2, UNC5A, UNC5B, USP44, VASN, VCAN, VEGFC, VGLL3, VIM, VSTM4, VTN, VWF, VXN, WASF3, WDR86, WNT2, WNT6, WNT7A, WNT7B, WSCD2, WWTR1, XG, XIRP1, ZCCHC24, ZDHHC15, ZEB1, ZEB2, ZFHX4, ZFP92, ZFPM2, ZIM2, ZMAT4, ZNF154, ZNF208, ZNF365, ZNF385B, ZNF385D, ZNF418, ZNF454, ZNF469, ZNF521, ZNF532, ZNF667, ZNF676, ZNF728, ZNF732, ZNF835, ZNF883, ZNF98, ZNF99

Column: mmc7.xlsx-DEG_Promoter-gene
Genes (1373): A1CF, AADAT, AARD, ABCA4, ABCA6, ABCA8, ABCA9, ABCB1, ABCB11, ABCC2, ABCG2, ABI3BP, ACAA2, ACAN, ACKR1, ACKR2, ACSF2, ACSL1, ACSL6, ACSM5, ACTG2, ADAM12, ADAM28, ADAM33, ADAMDEC1, ADAMTS12, ADAMTS2, ADAMTS6, ADAMTSL1, ADAMTSL3, ADAMTSL5, ADCY5, ADD2, ADGRB3, ADGRF4, ADGRF5, ADGRG1, ADGRG3, ADGRL3, ADHFE1, ADORA3, AEBP1, AFF3, AGAP3, AGR3, AGTR1, AGXT, AIFM3, AK5, AKAP6, ALDH1A2, ALPK3, ALPL, AMPD1, AMY2B, AMZ1, ANGPT2, ANGPTL1, ANK2, ANK3, ANKRD20A1, ANKRD33B, ANKS1B, ANLN, ANO5, ANTXR1, ANXA3, ANXA8L1, ANXA9, APBA1, APOBEC1, APOC2, APOLD1, APPL2, AQP8, AQP9, ARHGAP15, ARHGAP20, ARHGEF19, ARHGEF4, ARRDC5, ART3, ASB2, ASGR1, ASPG, ATAD5, ATOH1, ATP13A4, ATP1A2, ATP6V0D2, ATP6V1E2, ATP8A1, ATP8A2, ATP8B1, ATP8B4, ATRIP, AURKA, AZGP1, B3GALT1, B3GALT2, B3GALT4, B3GALT5, B3GNT4, B3GNT6, B3GNT7, B4GALNT2, B9D1, BAALC, BACH2, BANK1, BATF, BBLN, BCAR3, BCAS1, BCAT1, BCHE, BCL2A1, BDNF, BEND4, BEND5, BFSP1, BLK, BMAL2, BMP2, BMP3, BMP5, BMP6, BMPR1B, BNIP3, BOK, BRSK2, BTNL3, C11orf86, C16orf54, C16orf89, C1QL1, C1QTNF7, C1orf198, C2, C2CD4A, C2CD4B, C3orf80, C4BPA, C4BPB, C5AR1, C6, C8orf88, CA1, CA12, CA7, CABCOCO1, CABYR, CACNA1A, CACNA1E, CACNB2, CADM3, CALU, CAMK2B, CAMK4, CAND2, CAPN14, CAPN9, CARD14, CASQ2, CBFA2T3, CBLN2, CCDC13, CCDC141, CCDC150, CCDC152, CCDC3, CCDC85A, CCL13, CCL20, CCL26, CCL28, CCL5, CCL8, CCNA2, CCNB1, CCNB2, CCR10, CCR2, CCR9, CCT4, CCT6A, CD177, CD1C, CD1D, CD209, CD22, CD244, CD300E, CD36, CD37, CD48, CD70, CD79B, CD82, CD8A, CD96, CDC25A, CDC25B, CDC25C, CDC6, CDH11, CDH13, CDH19, CDH23, CDH3, CDH6, CDHR2, CDK15, CDK3, CDKL1, CDKL2, CDKN2A, CDO1, CDRT4, CEACAM1, CEACAM6, CECR2, CELF6, CELSR3, CEMIP, CENPN, CENPW, CEP55, CEP85L, CFAP20DC, CFAP251, CFAP300, CFH, CHCHD6, CHGA, CHGB, CHI3L1, CHIT1, CHL1, CHN1, CHODL, CHRM2, CHRNA1, CHRNA3, CIDEB, CIDEC, CKB, CKMT2, CLCA1, CLDN1, CLDN5, CLEC10A, CLEC17A, CLEC2D, CLEC4E, CLEC5A, CLEC9A, CLIC5, CLIC6, CLIP4, CLXN, CMBL, CMKLR1, CMTM2, CNGA1, CNIH3, CNN1, CNNM2, CNR1, CNR2, CNTN1, CNTN3, CNTN4, COL11A1, COL12A1, COL14A1, COL15A1, COL18A1, COL19A1, COL1A1, COL1A2, COL22A1, COL25A1, COL2A1, COL3A1, COL4A1, COL4A2, COL4A3, COL5A1, COL5A2, COL6A3, COL6A5, COL8A1, COL9A1, COLEC12, CORO2B, CP, CPA3, CPA6, CPAMD8, CPEB1, CPM, CPNE5, CPS1, CPXM1, CPZ, CR2, CRACD, CREB3L3, CREG2, CRHBP, CRISPLD1, CSF3R, CSMD2, CSMD3, CSRNP3, CTHRC1, CTLA4, CTNNA3, CTNNBL1, CTSW, CTTNBP2, CXCL13, CXCL2, CXCL3, CXCR1, CXCR2, CXCR5, CYP2S1, CYP3A4, DAAM2, DAB1, DBF4B, DBNDD1, DCAF13, DCHS2, DCLK1, DDX11, DES, DGAT2, DGKB, DHRS9, DIO2, DIRAS2, DLG2, DMBT1, DMKN, DMRTA1, DNAAF11, DNAH11, DNAH17, DNAH5, DNAJB1, DNAJC2, DNASE1L2, DNASE1L3, DNMT3B, DOCK10, DPEP1, DPF3, DPP10, DPY19L2, DQX1, DRC11, DRC2, DSC2, DTD1, DTL, DTNA, DUOXA1, DUSP10, DUSP14, DUSP15, DUSP26, DYSF, EBNA1BP2, EBPL, ECE2, EDAR, EDIL3, EDN3, EDNRA, EDNRB, EEPD1, EFCAB5, EFEMP1, EIF4E3, EIF5A2, EIF5AL1, ELAVL2, ELAVL4, ELFN1, ELOVL5, EMILIN3, ENC1, ENO1, ENPP6, ENTREP1, ENTREP2, EPB41L3, EPHA10, EPHA7, EPHB1, EPHX4, EREG, ERLN, ERP27, ESR1, ESR2, ESYT3, ETV7, EVA1A, EVX1, EXO1, EYA1, EYA2, EYS, F13A1, F2RL2, FABP3, FADS1, FADS2, FAIM2, FAM107A, FAM107B, FAM131B, FAM135B, FAM3D, FANCA, FAP, FARP1, FASLG, FASN, FCER1A, FCER2, FCGR1A, FCGR3A, FCGR3B, FCHO1, FCMR, FCRL1, FCRL3, FCRLA, FER1L6, FFAR2, FGF14, FGFR2, FGL2, FHL5, FIBIN, FIGN, FNDC1, FOLH1, FOLR1, FOLR2, FOSL1, FOXD2, FOXF2, FOXM1, FOXP2, FOXQ1, FOXS1, FPR1, FPR2, FREM1, FREM2, FRMD3, FRMD5, FRRS1L, FRZB, FSIP2, FUCA1, FUT1, FXYD6, FZD10, FZD3, GABRB3, GABRD, GAL, GALNT14, GALNT9, GALNTL6, GAP43, GAPT, GAS1, GAS2, GASK1A, GBA3, GCNT2, GCNT3, GCSAM, GCSAML, GDPD5, GFI1B, GFPT2, GFRA1, GFRA2, GFRA3, GHR, GIMAP1, GIMAP1-GIMAP5, GIMAP5, GIMAP6, GIMAP7, GIMAP8, GINS4, GIPR, GJC2, GLDN, GLIPR2, GLP2R, GLT1D1, GLYATL1, GNAO1, GNE, GNG2, GNG4, GNG7, GNPDA1, GOLT1A, GPA33, GPATCH4, GPNMB, GPR15, GPR15LG, GPR19, GPR4, GPR55, GPR84, GPRIN1, GPSM2, GPT, GPT2, GPX2, GRB10, GREB1, GREB1L, GREM2, GRHL3, GRIA4, GRIK3, GRIK4, GRIK5, GRIN2A, GSDMA, GSN, GSTM2, GSTP1, GTF2IRD1, GTF3A, GUCA2B, GZMA, GZMM, H2AC16, H2AC25, H2BC17, H2BC26, H3C12, H4C9, HAND2, HAPLN1, HAUS6, HBB, HCAR2, HDAC9, HECW1, HECW2, HELLS, HENMT1, HEPACAM2, HFM1, HHIP, HHLA2, HIF3A, HIGD1A, HKDC1, HLA-DQB2, HM13, HMCN2, HMGA1, HMGCLL1, HOMER2, HOXB8, HOXD1, HPCA, HPCAL4, HPGDS, HPN, HPSE2, HS3ST2, HS3ST3A1, HSBP1L1, HSD11B1, HSD17B3, HSPA1B, HTR1D, HTR4, HTR7, HTRA3, HVCN1, HYDIN, IDO1, IFITM1, IFNG, IGF2, IGFBP5, IGFBP7, IGFL2, IGLL5, IGSF10, IGSF9, IKZF1, IKZF3, IL11RA, IL16, IL18RAP, IL1RAP, IL1RN, IL20RA, IL23A, IL33, IL5RA, IL6, IMMP2L, INHBA, INHBB, INSM1, INSYN2A, IPO5, IRAG2, IRF4, ITGA11, ITGA8, ITGAX, ITGBL1, ITM2C, ITPRID1, JAM2, JCHAIN, JPH4, KANK4, KAT2B, KCNA3, KCNAB1, KCNB1, KCNG1, KCNH1, KCNJ15, KCNJ5, KCNJ6, KCNK10, KCNK3, KCNMA1, KCNMB1, KCNQ3, KCNQ5, KCNT2, KCTD12, KCTD14, KCTD16, KIAA0408, KIAA0513, KIAA1549L, KIF18B, KIF1A, KIF23, KIF24, KIF5C, KIF6, KIFC1, KIFC3, KIRREL3, KLF7, KLHDC8A, KLHL29, KLHL33, KLHL6, KLRC1, KLRC4-KLRK1, KNG1, KRT17, KRT20, KRT23, KRT7, KYNU, LACTB2, LAMA1, LCN10, LCN2, LDB3, LDHB, LDLRAD3, LIFR, LILRA4, LILRA6, LILRB3, LILRB5, LIMA1, LIPH, LMO3, LMOD1, LONRF2, LOXHD1, LOXL2, LPL, LRFN5, LRP1B, LRRC15, LRRC43, LRRC4C, LRRC8E, LRRIQ4, LRRN2, LRRTM2, LRTM3, LSP1, LTBP2, LTF, LTK, LUZP2, LVRN, LY6E, LY86, LY9, LYPD1, LYPD3, LYPD5, LZTS1, MAB21L2, MACC1, MAD2L2, MADCAM1, MAGI2, MAL, MAMDC2, MAP2, MAPK10, MAPK15, MARCO, MATCAP2, MATK, MATN3, MB, MCAM, MCM7, MDFI, MEF2C, MEGF6, MEI1, MELK, MEOX2, MEST, MET, MFAP5, MGAT4A, MGP, MLC1, MME, MMP1, MMP12, MMP2, MMP24, MMP3, MMP7, MMRN1, MOB3B, MOCS1, MOV10L1, MROH6, MS4A1, MS4A12, MS4A4A, MS4A7, MSC, MSL3B, MSTN, MSX1, MSX2, MTNR1A, MTTP, MUC17, MUSK, MXI1, MYEOV, MYH11, MYH3, MYLK, MYO3A, MYOM3, MYOZ3, MYPN, NAALAD2, NAALADL1, NALCN, NAT1, NBEA, NBEAL1, NCAM1, NCOA7, NCR3, NDRG2, NDST3, NEB, NEBL, NEDD4, NEDD4L, NEFL, NEIL3, NEK2, NELFCD, NEU4, NIBAN1, NID2, NIM1K, NKX2-3, NLGN1, NLRC3, NLRP12, NLRP7, NME1, NME1-NME2, NMUR1, NNMT, NOD2, NOLC1, NOP2, NOP58, NOS3, NOTCH4, NOVA1, NOX4, NPAS3, NPFFR1, NPTX1, NPTX2, NQO1, NR1D1, NR1H4, NR3C1, NR3C2, NRCAM, NRG2, NRG4, NRIP3, NRXN1, NTM, NTMT1, NTN1, NTRK3, NUCLEOLIN, NUP210, NXPE1, NXPE2, NXPE4, OCA2, ODC1, OIT3, OLFM4, OLR1, ONECUT2, OR51E2, OSBPL1A, OSBPL3, OSCAR, OSR1, OTOA, OTOGL, OVGP1, P2RY12, P2RY14, PADI4, PAG1, PALM2AKAP2, PAPPA2, PAQR4, PAQR8, PARVB, PAX5, PAX9, PBK, PBLD, PCDH17, PCDH9, PCDHA11, PCDHGA1, PCK1, PCSK1, PCSK9, PDE10A, PDE1A, PDE2A, PDE3A, PDE5A, PDE6A, PDE6B, PDE6G, PDE7B, PDE8A, PDE9A, PDF, PDGFD, PDGFRB, PDPN, PDRG1, PDX1, PDZRN4, PEG10, PEG3, PGCKA1, PGR, PHACTR3, PHF19, PHF7, PHLPP2, PHOSPHO1, PHYHIPL, PI3, PIGR, PIGZ, PIK3CG, PIPOX, PKD1L2, PKHD1L1, PKIB, PKM, PKMYT1, PKNOX2, PKP1, PLA1A, PLA2G4E, PLAC8, PLAC9, PLAGL2, PLCB1, PLCB4, PLCD3, PLCD4, PLCL2, PLEKHB1, PLN, PLS1, PMEPA1, PNOC, PNPLA1, PODNL1, PODXL2, POLE2, POLR3K, POP1, PPFIA4, PPP1R12B, PPP1R13L, PPP1R16B, PPP1R3C, PPP2R2B, PPP2R2C, PPP2R3A, PPP4R4, PRCD, PRDX6, PRKAR1B, PRKCB, PRKG2, PROK2, PROM2, PROX1, PRR7, PSPH, PTGDR, PTGIR, PTH1R, PTHLH, PTN, PTPRH, PTPRR, PTPRT, PTPRZ1, PUS7, PXDN, QPCT, RAB27A, RAB31, RAB37, RAB3C, RAET1E, RASGRP2, RASSF10, RASSF6, RBFOX1, RBM24, RBP1, RBP5, RBPMS2, RCAN2, RCC1, RCSD1, RELN, REP15, RFC3, RFWD3, RGMA, RGS22, RGS4, RGS6, RHBDF2, RHCG, RHEX, RIC3, RILP, RIMBP2, RIMS1, RLN2, RNASE1, RNASEH2A, RNF112, RNF150, RNF152, RNF24, RNF32, RNF43, ROBO2, RORB, RPGRIP1, RPL22L1, RPS6KL1, RSPO1, RSPO2, RTEL1, RTKN, RUMY1, RUMY2, RUMY3, RUMY4, RXRG, RYR1, RYR3, S100A11, S100A2, S100A3, S100A8, S100A9, S100B, S100P, S1PR3, SAA1, SACK1A, SACK1H, SALL2, SALL4, SAMD9, SBK1, SCARA5, SCARF2, SCD, SCG2, SCG3, SCGN, SCN11A, SCN2A, SCN3A, SCN3B, SCN7A, SCN9A, SCNN1B, SCNN1G, SCUBE1, SCUBE2, SEC16B, SELE, SELENBP1, SEMA3E, SEMA6A, SEMA6D, SERPINF2, SETBP1, SEZ6L, SFRP1, SGIP1, SGK1, SGK2, SH2D1B, SH2D6, SH3TC2, SHANK1, SHC3, SHD, SHE, SHH, SHISA2, SHISA9, SHLD1, SIGLEC1, SIGLEC11, SIGLEC15, SIGLEC6, SIGLEC8, SIPA1L2, SLAMF7, SLC10A5, SLC11A1, SLC11A2, SLC13A2, SLC13A3, SLC16A12, SLC16A4, SLC18A2, SLC19A1, SLC22A23, SLC22A3, SLC24A2, SLC24A4, SLC25A22, SLC26A3, SLC26A7, SLC27A6, SLC28A3, SLC2A13, SLC2A8, SLC30A10, SLC35D3, SLC35F1, SLC36A1, SLC38A4, SLC39A10, SLC44A4, SLC47A1, SLC4A10, SLC4A11, SLC4A4, SLC4A5, SLC4A8, SLC51A, SLC6A1, SLC6A16, SLC6A4, SLC6A6, SLC6A7, SLC7A1, SLC7A11, SLC7A5, SLC7A6, SLC8A3, SLC9A2, SLC9A3, SLC9A9, SLCO4A1, SLCO4C1, SLCO5A1, SLFNL1, SLIT3, SLITRK6, SMIM14, SMIM43, SMOX, SMPD3, SMTNL2, SMYD5, SNAP25, SNCA, SNCAIP, SNTB1, SOCS3, SORCS1, SOX6, SP6, SPARC, SPARCL1, SPATA12, SPC25, SPDEF, SPEG, SPIB, SPNS2, SPOCK1, SPON1, SPP1, SPTBN5, SQLE, SRL, SRMS, SSTR1, SSTR2, SSTR3, ST3GAL2, ST6GALNAC1, ST6GALNAC5, ST6GALNAC6, ST8SIA1, STAB2, STAP1, STK31, STMN2, STOML3, STOX2, STYK1, SULF1, SULT1B1, SUSD5, SV2B, SVEP1, SYN3, SYNGR1, SYNM, SYT14, SYT15, SYT2, SYT8, SYTL2, TACC3, TACR1, TACSTD2, TAF1A, TAFA2, TAFA5, TBC1D16, TBC1D30, TBX15, TBX18, TCEA3, TCF21, TCF7, TDRD10, TEAD4, TEDC2, TENM4, TENT5C, TESK2, TESPA1, TEX10, TEX30, TF, TFAP2A, TFAP2C, TFDP1, TFF2, TFPI2, TFR2, TG, TGIF2, THBS2, THEMIS, THRB, THY1, TIAM1, TIFAB, TLCD4, TLL1, TLR10, TM4SF20, TMCC3, TMEM100, TMEM132B, TMEM132D, TMEM158, TMEM220, TMEM59, TMEM61, TMIGD2, TMIGD3, TMOD1, TMPRSS3, TMT1A, TNC, TNFAIP6, TNFRSF10C, TNFRSF13C, TNFRSF9, TNFSF11, TNFSF4, TNIP3, TNNC2, TNNT2, TNR, TNS4, TNXB, TOMM5, TOP1MT, TP73, TPH1, TPO, TPSAB1, TPSB2, TPSD1, TRAF3IP3, TRAIP, TREH, TREM1, TRHDE, TRIM16, TRIM29, TRIM40, TRIM59, TRIM7, TRIP13, TRIP6, TRMT9B, TROAP, TRPM3, TRPV4, TSPAN1, TTBK1, TTC6, TTN, TUB, TWIST1, TXLNB, UBD, UBE2QL1, UBE2T, UCHL3, UGT1A1, UGT1A10, UGT1A6, UHRF1, UNC5C, UNC5CL, UNC5D, UNC79, UNC80, USP2, UTP20, VASH2, VASN, VCAN, VENTX, VILL, VIP, VLDLR, VNN1, VPREB3, VSIG2, VSTM2L, VWA1, VWA2, VWA3B, VWC2, WDR17, WDR49, WDR72, WEE1, WNT10A, WNT2B, WNT3, WSCD2, XKR4, XKR9, ZBTB12, ZBTB16, ZNF114, ZNF132, ZNF135, ZNF229, ZNF304, ZNF365, ZNF418, ZNF43, ZNF469, ZNF471, ZNF536, ZNF540, ZNF568, ZNF575, ZNF582, ZNF626, ZNF671, ZNF677, ZNF695, ZNF726, ZNF727, ZNF829, ZNF831, ZNF835, ZNRF3
